Source: Rummagene, which extracts columns of genes from supplementary tables. Genes are given as human symbols even where the study used another organism, and not in the table's order.

Genes (6): APC ARID1A ARID2 AXIN1 PTEN TP53
Column: biology-13-00684.nxml-Table_1-Gene_Name

Paper: PMC11428634
